Paper: PMC9659553
Source: Rummagene, which extracts columns of genes from supplementary tables. Genes are given as human symbols even where the study used another organism, and not in the table's order.

Column: mmc2.xlsx-d_IPA_USRs-Upstream_Regulator
Caption: by IPA and selected top inflammation annotations shown (full data sets are available in **Supplementary Table 1**)  Supplementary Table 1Brain
Genes (419): A2M, ABCG1, ACKR2, ACSL4, ADA, ADAMTS12, ADM2, ADRB2, AGT, AHR, AKT1, ANGPT2, APOE, APP, ARHGAP21, ARNT2, ATF2, ATF3, ATG7, ATP2B2, BAK1, BAX, BCL6, BDNF, BHLHE40, BMP10, BRCA1, BTK, C1QA, C3, CAMP, CARD9, CASP8, CBL, CBX5, CBX7, CCL11, CCL5, CCN1, CCR2, CD2, CD28, CD36, CD38, CD40, CD40LG, CD44, CD46, CD86, CDK19, CEBPA, CEBPB, CEBPD, CEBPE, CGAS, CHUK, CITED2, CLEC10A, CLEC4E, CLU, CNTF, COMMD3-BMI1, COP1, CORT, CREB1, CREBBP, CRKL, CSF1, CSF1R, CSF2, CSF2RA, CSF3, CST5, CTLA4, CTNNB1, CTSG, CXCL12, CXCR4, CYP2E1, DNASE2, DNMT3A, DOCK8, DUSP1, DUSP11, EGF, EGR1, EIF2AK2, EIF4E, ELANE, ELAVL1, ELF3, ELK1, ELOVL3, EPAS1, ERBB2, ETS1, ETS2, ETV7, F2, F2R, F2RL1, FAS, FCGR2A, FDFT1, FFAR3, FGF10, FGF2, FGFR1, FHL2, FKBP10, FLT3LG, FMR1, FOS, FOXC1, FOXL2, FOXM1, FOXO1, FZD9, GAB1, GAB2, GATA2, GATA6, GFI1, GIP, GNAQ, GPX1, GSTO1, HBB, HGF, HIC1, HLX, HMGB1, HOXA10, HOXA3, HOXA9, HRG, HTT, ICAM1, ICOS, IDO1, IFI16, IFIH1, IFNA2, IFNA4, IFNAR1, IFNB1, IFNE, IFNG, IFNK, IFNL1, IFNL3, IKBKB, IKBKG, IKZF2, IL10RA, IL11RA, IL12B, IL13, IL15, IL17A, IL17C, IL17RA, IL18, IL1A, IL1B, IL1RN, IL2, IL21, IL22, IL23A, IL25, IL27, IL2RB, IL3, IL32, IL33, IL36A, IL37, IL5, IL6, IL6R, IL7, INHBA, IRAK4, IRF1, IRF2, IRF3, IRF5, IRF7, IRF9, IRGM, ITGA11, ITGAM, ITGAV, ITGB1, ITK, ITPR2, JAK1, JAK2, JUN, JUNB, JUND, KCNJ10, KDM6B, KITLG, KLF6, KLK1, KLK5, L2HGDH, LAMA4, LAMA5, LCK, LDB1, LEP, LGALS1, LIF, LILRB4, LMO2, LRP1, LTA, LTB, MALT1, MAOA, MAP2K1, MAP2K4, MAP3K1, MAP3K14, MAPK1, MAPK13, MAPK14, MAPK9, MAPKAP1, MAPKAPK2, MAPT, MARK2, MAVS, MDK, MEF2A, MET, METRNL, MIF, MNT, MOG, MST1R, MYD88, MYF6, NAB2, NCOR1, NCR2, NCSTN, NEUROG1, NFATC1, NFATC2, NFKB1, NFKBIA, NFKBIZ, NKX2-3, NLRX1, NOD2, NONO, NOS2, NPC1, NR0B2, NR3C1, NR3C2, NRAS, NT5E, OGA, OPA1, OSM, PAF1, PARP1, PARP2, PARP9, PF4, PIAS1, PIK3CG, PLA2G2A, PLAT, PLAU, PLK2, PLK4, PLP1, PNPT1, POSTN, POU5F1, PPARGC1A, PPP2R5C, PRKAA2, PRKCB, PRKCD, PRKD1, PRL, PSMB11, PTF1A, PTGER2, PTGER4, PTGS2, PTH, PTK2, PTPN1, PTPN11, PTPRJ, PTX3, PYCARD, RBP4, RC3H1, REL, RELA, REST, RETNLB, RGS1, RIGI, RIPK2, RIPK3, RNASE2, RNASEH2B, RNF138, RNF31, S100A4, S100A8, S100A9, SAA1, SAFB, SAMSN1, SASH1, SCD, SELPLG, SEMA7A, SENP3, SERPINE2, SHARPIN, SIGIRR, SIGLEC8, SIM1, SIRT1, SLC15A4, SLPI, SMAD3, SMARCA4, SMARCA5, SMARCB1, SOAT1, SOCS1, SOCS2, SOCS3, SP1, SP110, SPI1, SPIB, SRC, STAG2, STAT1, STAT2, STAT3, STAT4, STAT5B, STEAP3, STING1, SUPT20H, TAB1, TAC1, TARDBP, TASL, TBK1, TERT, TFRC, TGFA, TGFB1, TGFBR1, TGM2, TICAM1, TLN1, TLR2, TLR3, TLR4, TLR5, TLR7, TLR9, TNC, TNF, TNFAIP2, TNFRSF1A, TNFRSF21, TNFSF11, TNFSF12, TNFSF13B, TNFSF14, TNFSF15, TNFSF4, TNK1, TNNI3, TP73, TPH1, TRAF3IP2, TRAF6, TRAIP, TREM2, TREX1, TRIM21, TRIM24, TRPV4, TSC2, TSLP, TYROBP, UBA1, ULK1, USP18, USP22, VEGFA, VIPR1, XDH, ZBTB10, ZC3H12C, ZC3H14, ZFP36, ZNF106, ZNF281, ZNF598

Column: mmc4.xlsx-c_IPA_USRs-Upstream_Regulator
Caption: Cytoscape. Thermogenesis associated genes and annotations are shown (full data sets are available in **Supplementary Table 3**)  Supplementary Table 3Lungs 5 dpi
Genes (1035): A2M, ABCA1, ABCB6, ABCG1, ACE, ACE2, ACKR2, ACOX1, ACSL4, ACSS2, ADA, ADAM10, ADAMTS12, ADAR, ADCYAP1, ADIPOQ, ADIPOR1, ADM, ADM2, ADORA2A, ADORA2B, ADORA3, ADRB2, AGER, AGT, AHI1, AHR, AIMP1, AIRE, AKT1, AKT2, ALB, ALOX15, ANGPT2, ANGPTL4, ANXA1, APC, APEX1, APOA1, APOE, APP, AREG, ARHGAP21, ARID5A, ARNT, ARRB1, ARRB2, ATF2, ATF3, ATF4, ATF6, ATG5, ATG7, ATIC, ATM, ATP2B2, ATP6AP2, ATP7B, ATP8A2, ATXN3, AVP, AXL, B2M, B4GALT6, BACH1, BACH2, BAK1, BAX, BCL10, BCL11B, BCL2, BCL2L11, BCL3, BCL6, BECN1, BHLHE40, BMAL1, BMP10, BMP4, BMP6, BMP7, BMPR2, BRCA1, BRD2, BRD4, BTK, BTNL2, BTRC, C2CD5, C3, C3AR1, C5, C5AR1, CALCA, CALR, CAMK4, CAMP, CARD11, CARD9, CASP1, CASP8, CAT, CAV1, CBFB, CBL, CCL11, CCL2, CCL3, CCL3L3, CCL5, CCN1, CCN5, CCNC, CCR1, CCR2, CCR5, CD14, CD1D, CD2, CD200, CD244, CD247, CD274, CD28, CD36, CD38, CD3E, CD4, CD40, CD40LG, CD44, CD47, CD48, CD5, CD69, CD70, CD80, CD86, CDKN1A, CDKN2A, CEACAM1, CEBPA, CEBPB, CEBPD, CEBPE, CFLAR, CFTR, CGA, CGAS, CHD1, CHRNA1, CHUK, CIDEC, CIITA, CISH, CITED2, CLDN7, CLEC10A, CLEC12A, CLEC4E, CLEC4G, CLEC7A, CLOCK, CLPP, CLUH, CMKLR1, CNR2, CNTF, COL18A1, COMMD3-BMI1, COP1, COPS5, CORT, CPT1B, CREB1, CREBBP, CREM, CRH, CRKL, CRP, CSF1, CSF1R, CSF2, CSF3, CTBP1, CTCF, CTF1, CTLA4, CTNNB1, CTSB, CTSG, CX3CL1, CX3CR1, CXCL10, CXCL12, CXCL2, CXCL3, CXCL6, CXCL8, CXCR2, CXCR3, CYBB, CYLD, CYP19A1, CYP27B1, CYP2J2, CYP7A1, DCN, DDIT3, DDX25, DGKZ, DHCR24, DHX9, DICER1, DLK1, DLL4, DNASE2, DNMT1, DNMT3A, DNMT3B, DOCK2, DOCK8, DPP4, DUOX1, DUSP1, DUSP11, E2F1, EBF1, EBI3, ECSIT, EDN1, EFNA2, EGF, EGFR, EGR1, EGR2, EIF2AK2, EIF2AK3, EIF2AK4, EIF4E, EIF4EBP1, EIF4EBP2, EIF4EBP3, ELAVL1, ELF1, ELF3, ELF4, ELK1, ELOVL3, ENPP2, EP300, EPAS1, EPHX2, EPO, ERBB2, ERN1, ERVW-1, ESR1, ESR2, ETS1, ETS2, EXT1, EZH2, EZR, F10, F2, F2R, F2RL1, F3, F7, FABP4, FADD, FAS, FASN, FBXW7, FCER1G, FCGR2A, FCGR2B, FDFT1, FFAR3, FGF2, FGF21, FGFR4, FHL2, FKBP5, FLCN, FLT3, FLT3LG, FN1, FOS, FOSL1, FOXA2, FOXA3, FOXC1, FOXC2, FOXL2, FOXO1, FOXO3, FOXO4, FOXP3, FST, FYB1, FYN, FZD9, GAPDH, GATA1, GATA2, GATA3, GATA4, GCG, GFI1, GH1, GHR, GHRL, GIP, GJA1, GLI1, GLI3, GNAI2, GNAI3, GNAQ, GPBAR1, GPR132, GPS2, GPX1, GRIN3A, GRN, GSK3B, H1-6, HAVCR1, HAVCR2, HBB, HDAC1, HDAC3, HDAC4, HDAC5, HDAC6, HDC, HFE, HGF, HIF1A, HMGA1, HMGB1, HMGXB4, HMOX1, HNF1A, HOXA10, HRAS, HRG, HRH1, HRH2, HSD11B1, HSP90AA1, HSP90B1, HSPA5, HSPB1, HSPD1, HTT, ICAM1, ICOS, ID2, ID3, IDO1, IFI16, IFIH1, IFIT2, IFNA10, IFNA14, IFNA16, IFNA2, IFNA21, IFNA4, IFNA5, IFNA6, IFNA7, IFNA8, IFNAR1, IFNAR2, IFNB1, IFNE, IFNG, IFNGR1, IFNK, IFNL1, IFNL2, IFNL3, IFNL4, IFNW1, IFT88, IGF1, IGF2, IGFBP3, IKBKB, IKBKE, IKBKG, IKZF1, IKZF2, IKZF3, IL10, IL10RA, IL11, IL11RA, IL12A, IL12B, IL13, IL13RA2, IL15, IL15RA, IL17A, IL17F, IL17RA, IL18, IL18R1, IL19, IL1A, IL1B, IL1R1, IL1RN, IL2, IL21, IL21R, IL22, IL23A, IL24, IL25, IL27, IL27RA, IL2RA, IL2RG, IL3, IL32, IL33, IL33R, IL37, IL4, IL4R, IL5, IL6, IL6R, IL6ST, IL7, IL7R, IL9, ILF3, INHA, INHBA, INPP5D, INS, INSIG1, INSR, IRAK1, IRAK3, IRAK4, IRF1, IRF2, IRF3, IRF4, IRF5, IRF6, IRF7, IRF8, IRF9, IRGM, IRS1, IRS2, ISG15, ITCH, ITGA5, ITGA9, ITGAM, ITGB1, ITGB2, ITK, ITPR2, JAG1, JAG2, JAK1, JAK2, JAK3, JUN, JUNB, JUND, KCNA3, KCNIP3, KDM1A, KDM6A, KDM6B, KDR, KITLG, KL, KLF11, KLF13, KLF15, KLF2, KLF3, KLF4, KLF5, KLF6, KLRB1, KMT2D, KRAS, KRT17, L2HGDH, LAMP2, LAT, LCK, LCN2, LDB1, LDLR, LECT2, LEF1, LEP, LEPR, LETMD1, LGALS1, LGALS3, LGALS9, LHCGR, LIF, LILRB3, LILRB4, LIPE, LIPG, LMO2, LPIN1, LPL, LRBA, LRP1, LRP5, LRP6, LRPAP1, LTA, LTB4R, LTBR, LTF, LY6E, LYN, MACROH2A1, MAF, MAFB, MALT1, MAOA, MAP2K1, MAP2K3, MAP2K4, MAP2K5, MAP2K6, MAP3K14, MAP3K3, MAP3K4, MAP3K7, MAP3K8, MAPK1, MAPK14, MAPK3, MAPK7, MAPK8, MAPK9, MAPKAP1, MAPKAPK2, MAPKAPK3, MAPT, MARK2, MAVS, MBTD1, MED1, MED13, MEF2A, MEOX2, MERTK, MET, METRNL, METTL3, MEX3A, MIF, MKNK1, MLX, MMP12, MMP14, MMP2, MMP9, MOG, MRTFA, MSC, MSR1, MST1, MST1R, MSTN, MTOR, MUC1, MUC13, MXD1, MYB, MYC, MYD88, MYOD1, MYT1, N4BP1, NCF1, NCOA1, NCOA2, NCOR1, NCR1, NCR2, NCSTN, NEIL2, NEUROG1, NFAT5, NFATC1, NFATC2, NFATC3, NFE2L2, NFIL3, NFKB1, NFKB2, NFKBIA, NFKBIB, NFKBIZ, NFYA, NGF, NGLY1, NHERF1, NKRF, NKX2-3, NLRC5, NLRP12, NLRP3, NLRX1, NOD2, NODAL, NONO, NOS2, NOS3, NOTCH1, NOTCH2, NOTCH3, NOTCH4, NPC1, NPPA, NPY, NQO1, NR0B2, NR1D2, NR1H2, NR1H3, NR1H4, NR1I2, NR1I3, NR3C1, NR3C2, NR4A1, NR4A2, NR4A3, NR5A2, NRAS, NRG1, NRIP1, NRL, NRP1, NTN1, NUPR1, OGA, OGG1, OGT, OSCAR, OSM, OXT, P2RY6, PAEP, PAF1, PARK7, PARP1, PARP14, PARP2, PARP9, PAX7, PCYT1A, PCYT2, PDCD1, PDE5A, PDGFB, PDK1, PDK2, PDK4, PDLIM2, PEBP1, PELI1, PER2, PF4, PGF, PGLYRP2, PGR, PIK3CG, PIK3R1, PIM1, PIM2, PIN1, PKM, PLA2G10, PLA2G2A, PLA2G4A, PLAT, PLAU, PLCG2, PLD1, PLD2, PLG, PLIN5, PLK2, PLK4, PML, PNPLA2, PNPT1, POMC, POR, POU2F2, POU5F1, PPARA, PPARD, PPARG, PPARGC1A, PPARGC1B, PPIF, PPP2CA, PPP2R5C, PRDM1, PRDM16, PRF1, PRKAA1, PRKAA2, PRKCA, PRKCB, PRKCD, PRKCE, PRKCI, PRKCQ, PRKCZ, PRKD1, PRKN, PRL, PRMT1, PRNP, PROC, PROCR, PSEN1, PSEN2, PSMB11, PSMB8, PTEN, PTGER1, PTGER2, PTGER4, PTGES, PTGIR, PTGIS, PTGS1, PTGS2, PTPN1, PTPN2, PTPN22, PTPN6, PTPRC, PTPRJ, PTX3, PYCARD, QKI, RAB2A, RAC1, RACK1, RAP1B, RARA, RARB, RASSF1, RB1, RBM5, RBP4, RC3H1, RCAN1, REL, RELA, RELB, REN, RETN, RETNLB, RGS2, RHOA, RICTOR, RIGI, RIPK1, RIPK2, RNASE1, RNASE2, RNASEH2B, RNF138, RNF31, ROCK2, RORA, RORC, RPS6KA3, RPS6KA5, RPSA, RPTOR, RUBCN, RUNX1, RUNX3, RXRA, RXRB, S100A8, S100A9, S1PR1, S1PR2, S1PR4, SAA1, SAFB, SAMSN1, SARM1, SASH1, SATB1, SBDS, SCAP, SCARB1, SCD, SCGB1A1, SELP, SELPLG, SENP1, SENP3, SERPINC1, SERPINE1, SERPINE2, SERPINF1, SFTPA1, SGK1, SGPL1, SH3TC2, SHARPIN, SHC1, SIGIRR, SIGLEC8, SIRPA, SIRT1, SIRT2, SIRT3, SIRT6, SKP2, SLC15A4, SLC22A5, SLC27A2, SLC7A2, SLPI, SMAD3, SMAD4, SMARCA4, SMARCA5, SMPD1, SNAI1, SNCA, SOCS1, SOCS2, SOCS3, SOST, SOX11, SOX2, SOX4, SP1, SP110, SP3, SPHK1, SPHK2, SPI1, SPIB, SPP1, SQSTM1, SRC, SREBF1, SREBF2, SSB, SST, STAG2, STAT1, STAT2, STAT3, STAT4, STAT5A, STAT5B, STAT6, STEAP3, STING1, STK11, STK24, STS, STUB1, SUMO1, SUMO2, SUMO3, SUPT20H, SYK, TAB1, TAC1, TANK, TAP1, TARDBP, TASL, TBC1D1, TBK1, TBX21, TCF12, TCF3, TCF4, TEAD4, TERT, TET2, TET3, TFAM, TGFB1, TGFB2, TGFBR1, TGFBR2, TGM2, THBS4, THPO, THRB, TICAM1, TICAM2, TIGIT, TIRAP, TLR2, TLR3, TLR4, TLR5, TLR6, TLR7, TLR8, TLR9, TNF, TNFAIP2, TNFAIP3, TNFAIP6, TNFRSF18, TNFRSF1A, TNFRSF1B, TNFRSF21, TNFRSF25, TNFRSF4, TNFRSF6B, TNFRSF8, TNFRSF9, TNFSF10, TNFSF11, TNFSF12, TNFSF13B, TNFSF14, TNFSF15, TNFSF18, TNFSF4, TNFSF9, TNK1, TNNI3, TOX, TP53, TP63, TP73, TPH1, TPSD1, TRADD, TRAF2, TRAF3, TRAF3IP2, TRAF3IP3, TRAF4, TRAF5, TRAF6, TRAIP, TRB, TREM1, TREM2, TREX1, TRIM14, TRIM24, TRIM8, TRPV4, TSC2, TSC22D3, TSLP, TXK, TXN, TXNIP, TYK2, TYROBP, UBA7, UBE2I, UCHL1, UCN, UCP1, UCP2, ULBP1, UNC5B, UPF1, USF1, USF2, USP18, USP22, VAV1, VCAN, VDR, VEGFA, VEGFB, VIP, VIPR1, VSIR, WNT3A, WNT5A, WT1, WWTR1, XBP1, XCL1, XDH, XRCC6, YAP1, YBX1, YY1, ZAP70, ZBED2, ZBP1, ZBTB10, ZBTB16, ZBTB32, ZBTB7A, ZBTB7B, ZC3H12A, ZC3H12C, ZC3H14, ZFP36, ZMPSTE24, ZNF281

Column: mmc4.xlsx-c_IPA_USRs-Type_I_IFN_USRs
Caption: Cytoscape. Thermogenesis associated genes and annotations are shown (full data sets are available in **Supplementary Table 3**)  Supplementary Table 3Lungs 5 dpi
Genes (17): IFNA10, IFNA14, IFNA16, IFNA2, IFNA21, IFNA4, IFNA5, IFNA6, IFNA7, IFNA8, IFNB1, IFNE, IFNK, IFNL1, IFNL3, IFNL4, IFNW1
